Paper: PMC4289335
Gene lists read by software from the paper's tables and supplementary files (Rummagene). Names were converted to human gene symbols, whatever the organism studied; row order is not kept.

Column: 12936_2014_Article_3626.nxml--Carbons
Caption: in order to displace all chloride ligands; subsequently, CQDP was added in a ratio 2:**1**  Displacement of protons and carbons (Δδ, ppm) of the CQDP in complex 6 with respect to the free ligands (DMSO as solvent)C9C2C4C7C6C5C8C10C3C4'C1'C2'C3'C1''C6’
Genes (8): C12orf57, C2, C3, C4A, C5, C6, C7, C9
